Source: Rummagene, which extracts columns of genes from supplementary tables. Genes are given as human symbols even where the study used another organism, and not in the table's order.

Genes (8): ABCC3, AKR1D1, ALDH16A1, ENO1, HSPA4, PLK1, POMP, SVIP
Column: NIHMS535659-supplement-1.docx-11-Human_ortholog
Caption: Screening Center16, GenomeRNAi17, Neuroblasts Screen online databases18 and Bristle Screen online database19 (Methods and **Supplementary Table 1**)

Paper: PMC3877743
